Paper: PMC7997999
Gene lists read by software from the paper's tables and supplementary files (Rummagene). Names were converted to human gene symbols, whatever the organism studied; row order is not kept.

Column: 42003_2021_1917_MOESM5_ESM.xlsx-Feuil1-Gene
Caption: in the lysosomal-related organelle (LRO) biogenesis, transport, and maturation (Fig. 2a and Supplementary Data **1**)  Supplementary Data 1
Genes (68): AP1M2 AP1S1 AP1S2 AP1S3 AP3B1 AP3D1 AP3M1 AP3S1 ATG13 ATG7 BACE2 BLOC1S1 BLOC1S2 BLOC1S3 BLOC1S4 BLOC1S5 BLOC1S6 CD63 DCT DCTN1 DTNBP1 DYNLT3 F2RL1 FHIT FIG4 GPNMB GPR143 HPS1 HPS3 HPS4 HPS5 HPS6 KIF13A KIF3A KIF3B KIF5B LYST MLANA MLPH MREG MYO5A MYO6 OCA2 PMEL RAB11B RAB27A RAB31 RAB32 RAB38 RAB3D RABGGTA RILP SLC24A5 SLC45A2 SNAPIN STX17 TRAPPC6A TSG101 TYR TYRP1 VAC14 VPS11 VPS16 VPS18 VPS33A VPS33B VPS39 VPS41

Column: 42003_2021_1917_MOESM5_ESM.xlsx-Feuil1-Human_Disease
Caption: in the lysosomal-related organelle (LRO) biogenesis, transport, and maturation (Fig. 2a and Supplementary Data **1**)  Supplementary Data 1
Genes (16): BLOC1S3 BLOC1S6 DNAJC21 DTNBP1 FIG4 GPR143 HPS1 HPS3 HPS4 HPS5 HPS6 LYST OCA2 SLC45A2 TYR TYRP1
